Paper: PMC9113707
Source: Rummagene, which extracts columns of genes from supplementary tables. Genes are given as human symbols even where the study used another organism, and not in the table's order.

Column: Table_6.xls-HBV_negative-Unnamed_1
Caption: 689 somatic mutation sites in protein-coding and non-protein-coding regions, respectively ( Figure S2A and **Table S6**)  Click here for additional data file
Genes (278): ABCG2, PTPRS, BRAF, SLC34A2, ZFHX4, FAT3, PTEN, ATXN1, BPNT1, H2AC7, FOXO1, PPP4R2, H3C3, CEBPD, PNRC1, PRDM14, GABRA6, PTCH1, GNA15, GATA4, ATN1, KIAA1549, BRD4, SLX4, POU5F1B, HLA-A, ATAD2, FGF6, FCGR2B, RUNX1, RPS6KB2, EDC4, NKX2-2, ARAF, MSH6, UNC5D, DNMT3A, PKD1L1, PRKN, PDGFRB, XIAP, STAT5A, CCND1, SOS1, PDCD1, SERPINB5, ARID2, CYP2D7, CBR3, TERT, NOTCH1, SH2D2A, MAGI1, NOTCH3, EXO1, ARID1A, FANCI, OR11G2, TMC6, TUBB6, BCR, FLI1, EPPK1, NR4A3, NKX2-1, HLA-B, INSR, FGF12, EXT2, TRRAP, FLNC, CYP2C8, LIPT1, GATA2, MAP3K1, FAT1, NOTCH2, OR1L1, ARID1B, USPL1, RECQL4, SOAT2, RSPO2, XPC, SAMD14, CDH1, MUS81, BRCA2, ZNF703, HACE1, PIK3R2, FGFR3, FAT4, CHD1, PRKD1, ABL1, LATS2, SOX21, EP300, H2AC12, PTPRD, TUBB2B, MAML2, NRG1, SUPT20HL1, LEPR, RPS6KA4, KLK3, CIMIP2A, ERBB3, ZNF534, FH, H2BC21, PHOX2B, SYK, RARG, GSK3B, E2F3, FGFR4, EGFR, COL22A1, BRIP1, H2AC15, MEN1, FANCM, KDR, INHA, HFE, FRAS1, MSH4, CDKN2A, HOXB13, FSBP, PRKCI, EPHB1, DNAJB13, TINCR, UMPS, SOD2, RECQL, ERBB2, NCOR2, NQO1, ELF3, IRS2, H3-4, NCOA3, GRIN2A, RYR2, PMS2, MLH3, PRKDC, DOT1L, FANCB, ZFHX3, DIS3, NTRK3, MC1R, ID3, TMPRSS2, APOB, H2AC17, MAP3K14, PTPRO, UGT1A1, SESN3, CYP11B2, TBC1D3B, KMT2C, SOX2, FOXA3, MET, BAP1, GLI1, ROS1, PLEC, MMS19, SOX10, BIRC2, POLQ, NFE2L2, JMJD1C, CBLB, CEBPE, KMT2D, FCGR3B, RET, DNTT, YES1, MSH2, DOCK2, DUSP4, ATR, CREBBP, SIPA1, CSMD3, LRPPRC, SMURF1, TUBB2A, CYP17A1, PARP4, TOP3A, PPARG, AMER1, FANCF, SMO, LATS1, EZHIP, SPEN, POLR1A, KDM5C, CEBPA, SMARCA2, CASR, TNFSF11, CBX4, AXIN2, KDM5D, NTRK1, FANCD2, LTK, GATA3, ADAMTS18, ALPK2, KMT2B, MGA, TAF1L, SESN1, GNAS, LRP1B, TP53BP1, WT1, ERCC2, NKX2-4, COP1, INSRR, CDX2, LHCGR, CIC, IKZF1, TUBB4A, LRRK1, BCL2L1, TBP, ATXN3, BRCC3, ZNRF3, UPF1, KDM6A, ERG, ICOSLG, MST1, BRCA1, EME2, RAB5C, TET1, KLLN, VEGFA, KMT2A, ALK, CSF1R, MSH3, CHEK2, SPINK1, HSP90AA1, TPM3, FAT2, MAP3K4, RARA, FOXA2, PRSS3, CCNA2, POLE, SOX4, MUC6, SOX1, MUC16, GAB2

Column: Table_6.xls-HBV_positive-Unnamed_1
Caption: 689 somatic mutation sites in protein-coding and non-protein-coding regions, respectively ( Figure S2A and **Table S6**)  Click here for additional data file
Genes (1282): GXYLT2, SMURF1, GAREM2, BTNL3, DSG4, TENT4B, CACNB2, SLFN14, TBX1, PTK2B, ZNF239, SSU72, TNN, SPACDR, ADRA2C, ATP9A, STK32C, PRSS12, ZCCHC2, RNF44, ASCC1, HDAC9, ZNF217, IFT122, ADSS1, PSD3, ADAMTS6, SESN3, SETBP1, NLGN2, RMP64, KRT6B, KMT2B, OSER1, SIX3, UGT1A7, RBMXL3, OCA2, MXRA7, NOP2, ZAN, SACK1E, VCX, TEX11, FANCG, LMTK1, CRMP1, H2BC11, HDAC6, USP31, CEBPA, MRGPRX1, SIN3A, DUSP5, APOL1, ADAMTS7, DNAJB13, PRR36, SELL, MYH13, OLIG1, TTN, TSC22D3, TUBB2A, CCDC6, IL17RD, TRPC4, ADGRV1, NUBP2, CACNA1B, B4GALT4, BCCIP, GPRIN1, APOL3, GRIN1, IGSF10, TWIST1, XPC, ATN1, SOX21, ISLR2, KDM5A, BMP6, YY1, RYR3, NBPF1, FPR1, TBC1D17, USP8, KIAA1549, HNF1A, SHROOM4, CDH18, MSH3, ABCB11, ZNF484, HLA-C, FGFR3, SLC36A2, KNDC1, SLC12A6, UBR4, TAS2R8, POU5F1B, SRSF8, CARD11, MGA, FAT4, GOLGA6A, FOXD4, ING1, CLTCL1, TRIML1, ACTL9, ZNF534, ANKIB1, ADAM21, MAPK11, MAST3, MROH6, FOXD4L5, EPPK1, PUF60, DCLRE1C, SLC35G5, MUC3A, KLF13, UVRAG, MOCOS, GCLC, PARP4, ULK2, DHX57, TUBB2B, PRDM14, FAT2, PCDHB11, RNASE2, DMRTA2, ANKRD18A, VWA5B1, PHYHIPL, B4GAT1, MTFMT, KLHDC7A, THBS3, HABP2, ACCSL, GUCY2F, GRK4, MUC16, TSC2, CTNND2, APTX, AKAP13, VPS26B, MUC12, RAB18, SF3B1, CEMIP2, ZNRF3, PARP16, MLIP, SPATC1, DOK2, LOXHD1, HFE, PSG11, HBE1, IQSEC1, KCNJ6, HRNR, CUBN, AKT2, COL6A3, NEO1, ITGA7, AHDC1, FOXO1, B3GALT5, SLC6A20, RPL35A, UBQLN1, FOXD2, OR10V1, IRS2, ALKBH5, CHRNA4, PLEKHH2, TFCP2, HAS1, SKIC3, PPEF1, VAX1, PCDHB16, TRIM37, PTPN11, TMEM158, UBQLNL, CYBRD1, ITPKB, BRD3, COLEC12, NPTX1, INSM1, DDC, OR8G1, TMEM121B, ZDHHC18, ASPNAT, DCBLD2, PUDP, CMYA5, PRDM12, DSPP, OAS2, FOXO6, COL18A1, FDX2, RNF208, ZNF281, XKR6, RYR1, EPHA8, LONRF2, FAM171A2, SEPTIN4, GLI3, NCAM1, FAM186A, FAT3, POLR1A, FOXC1, PDZRN4, AGBL1, PPP4R2, FNDC1, KNSTRN, CUL4A, SLAIN1, KLK14, GAL3ST3, REG3G, ST8SIA3, FASTKD1, TNPO3, ALPK2, ADNP2, VWDE, CELSR3, TTI2, ZBTB48, MPDZ, ABCB4, DMRT3, HEATR1, SOX1, CHST15, ZNF875, ZNF865, ESPNL, FGFR4, SH3BP4, LUM, TMEM209, HHIPL2, ZNF282, RIPPLY1, SALL3, GPR50, SPATA31A6, PNRC1, TBX3, DDHD1, SLC4A4, TRAPPC11, ZIM3, GTF3A, SMG6, CEBPD, SMCO2, PRSS3, SLIT1, NRK, HCLS1, G3BP2, C15orf61, HSF2BP, ARHGAP33, ADCY8, SURF6, ERICH3, AQP12A, EGR4, OR4K1, CEL, ADD3, ZSWIM5, ZNRF4, CAPN12, R3HCC1, PLAGL1, FLT4, KRTAP3-3, ARAF, KRTAP29-1, NRG1, SAMD1, MSR1, TXNDC5, TAS2R20, APBB2, E2F3, MTUS1, APOL2, AP4B1, NMBR, CARMIL2, SLC22A23, TBC1D3B, SLFN11, GAB2, GOLGA8A, TASOR2, SLC7A9, SELENOO, KMT2C, GATA6, NACAD, STAR, TSPYL6, NT5C2, HEPHL1, ANTXRL, ROBO1, BICD2, SLC24A1, TM2D2, ASTN2, CT83, RBM47, ADGRA2, TSHZ1, ZNF316, STT3A, SP110, SAP30, RAB36, BNC1, DNASE2B, MADCAM1, CBR4, SMARCA2, PRAMEF12, HOXB3, CKAP4, RAB5C, PDE4D, SORBS1, CSRNP2, FCMR, QTRT2, FOXA3, AKAP3, MPZL2, SVEP1, PPARG, NOCT, PLXNA1, CCDC57, NTRK1, H2AC12, NUDT16, GNRH2, ANTXR1, FOXQ1, XIRP2, FGF12, RARA, IFIT2, GJA10, PDXP, TCF15, ANKRD65, PZP, ZKSCAN2, BCR, THNSL1, CPNE7, RSPO2, SHF, SCN10A, POLR1G, CD276, COL17A1, NUP88, DDR2, HLA-B, CBR3, GRM3, ASCL3, FSBP, SHQ1, GGH, ERCC6L, MAPK1, FOXE3, CLPTM1, EMILIN1, PM20D1, CDH2, MAF, SIM2, PLCD4, CYFIP1, CDC42EP5, KIAA1614, DDRGK1, FOXI3, ABCA13, ZBTB45, EN1, MAGEA3, DNHD1, SLC12A8, HSPA4, DNTT, SBNO2, INSYN1, FBXW7, TTBK1, DLL4, OR52L1, CCDC40, WDR90, OTUD5, CEBPB, TMPRSS2, PKD1L1, KRTAP5-1, ARID1B, DCT, LURAP1L, ZNF777, ABO, MAP3K19, CFAP74, POU4F1, FAM131C, DRC1, NKX2-1, GPLD1, NAV3, FAT1, KRTAP5-5, PAOX, EPHB1, MUC4, MYO18B, CACNA1A, EIF3B, ZNF106, ZNF563, PFAS, SNED1, NCKAP5, ALG14, LRRC56, SERPINB11, VASH1, RAD54B, NAB1, ADGRL1, AFG2B, PTPRC, TOP1, DOK5, ARHGAP21, MAF1, OTUD7A, SETD1B, SLC9A6, RPL15, AMACR, PITX2, FSCN1, NEUROD1, USP36, MMS19, SOX4, NOTCH2, SPATA45, NAV2, ITGB8, PAN3, TCF3, MAP4, BRD4, CABLES2, H2BC15, MRGPRX3, FGF6, PYGO1, CUX1, HOXA1, OR10H1, MYBPHL, HMX1, VCPIP1, ZAP70, GRIK5, CCN2, ONECUT1, EPHB3, RALY, SUPT16H, LTK, MAP3K15, PGP, SORT1, CACNA1I, LFNG, ERG, NDRG2, PHIP, HIVEP1, YTHDC2, RAD54L, SMYD4, ATAD2, TEKT1, CEACAM5, ATOSB, IGSF9, COL4A6, POFUT3, UBXN11, ZIC2, TICRR, INCENP, POTEC, OTUD1, SKOR2, CST1, PPP1R12A, VTI1A, SPATA31F1, APOBEC3B, EIF3H, PCDHGB2, SLC2A3, PHLPP1, NIN, ARFIP1, C10orf71, TAF1, IQSEC3, GABBR2, STXBP5, FOXK1, PCDHA12, CCM2L, SLC39A2, NIPSNAP3B, HSD3B2, SGCD, CDK13, CCDC17, NLRP5, ADAMTS18, SLC35G4, CPT2, TOMM40, IKZF2, ASNSD1, PHLDB3, ZMYM3, RBM6, DOCK6, HECTD1, RB1, BOD1L1, COL8A2, ATF2, SCML4, DENND4C, GSX2, RGSL1, VWA3B, PCDH18, MAML2, SLC22A1, RGS12, KCTD1, TCP10L, OR6C6, CTSV, GEMIN4, GSTT2B, MYH4, PKD1L2, USP19, RYK, TXNDC15, PAX8, OR2T6, HOXA4, APOB, RET, PLCB1, UBR5, SACK1F, JUND, CYP2C9, DTX1, TAF10, LETM1, HERC2, DNAH17, ACR, SPATA31H1, PRDM15, GRM6, ADGRF5, ADAMTS12, PTCHD4, SPATA31A3, TULP4, WIPF3, TRABD2B, HAUS7, PLCG2, RHBDF2, OR6C74, CSTF1, TSTD2, NAT1, VGF, HOMEZ, SLC2A4, PLEKHG1, H3C3, SOX2, BRWD1, DOCK9, SFRP5, PRUNE2, TLNRD1, AGAP4, PCDH11X, NKX2-3, ASTN1, DDI1, ARSF, TNFRSF14, MTMR1, PDPR, RORC, OR51M1, SCRT2, IGSF8, TGM7, MAPDA, MDFIC, FADS6, SYNM, ETV6, C3orf62, NIPAL4, STAU1, ENDOG, MCAM, FBXO30, EVX2, DDX23, INA, USP54, CATSPERT, TTC17, UPK3B, SPATA31E1, PRKAR1A, CASKIN2, COL4A4, SRPK2, ZDHHC11, SCAF1, MAML1, SETSIP, SFXN4, PCNT, CSGALNACT1, OR4L1, NEURL1B, FBXL16, HACE1, GALNT5, KLHL17, C2orf72, SAC3D1, THEMIS2, MLXIPL, GUCY1A2, CABS1, CYP19A1, KRCC1, TUBGCP6, APOBEC4, RBBP6, ARX, C16orf95, PAX7, FOSB, PRB1, ATP8B3, TASOR, USP28, A1CF, PLCH1, CD163L1, POLDIP2, VPS35, SIPA1L1, PARP1, PRMT2IP, ACSM2B, COL5A3, ABL1, NPBWR2, CITED4, DEFB4B, ENAH, OR5K1, GNB5, RNF10, MTCL2, SH2D6, DGKI, IGDCC3, PRPF40B, CPEB2, LIPT1, ERI3, DSE, HSPG2, CD1E, CASP8, PCDHGB3, FRAS1, PRSS57, ZNF503, NUP85, PIEZO1, POTEI, TARBP1, CUL7, PSMA7, SPTLC1, ARHGAP24, ATXN1, VPS13C, CENPO, SCN5A, HEATR9, CHN2, PTCH1, ERP27, CNGB1, SLC25A1, RNF168, CABP1, SERPINB5, EIF4E3, RBBP5, OR56B4, AHCTF1, MSANTD2, C11orf16, MCU, MUC20, GTF2B, GRXCR1, NCOR2, RFNG, APC, TMC4, EVPL, MAP3K14, HEATR5B, TUBB4A, MOV10L1, BHLHE41, TPSG1, ZC3H4, PTPRO, TCERG1L, GPR137C, H2BC12, TJAP1, BEST1, ZFAT, LCP2, ACTR8, SAXO2, SRCAP, OR8S1, C1orf116, NR5A2, SESN2, MRPL46, DENND2C, FGD6, POLR2G, JAK2, MAP3K4, PRND, NHSL3, RASGEF1C, ZC3H6, ATPSCKMT, OR7D2, SMARCA5, SLC15A4, DHX15, BNC2, CIMAP1D, COPS4, CYP11B2, KCNN3, MAP7, ZC3H11D, KRTAP9-6, SACS, ANK3, ZSWIM6, PLXND1, COG5, TIAM2, TST, FOXC2, PMS1, CXCL16, HOXD11, KCNH5, PCDHA5, BARD1, NOTCH3, USPL1, ARHGAP23, HRCT1, PPM1G, POLE4, TSLIG3B, EED, WDR41, NUTM2F, MAP3K9, FBXO42, UNCX, NLK, FBXO11, IGSF9B, JRKL, IP6K3, ESCO1, AMBRA1, GHR, PLIN4, HOXD10, TSGA10, MAFA, RBBP8, SPTBN4, TLE6, TRANK1, IKBKE, ERBB2, KLHL11, SHISA7, TBX5, CD34, NKX2-4, FHIP1B, MTIF3, PLEKHO2, STK10, CCDC170, EP400, EGFR, TNFRSF6B, PDGFRA, SETD5, CD180, HTT, PDGFRB, CLASP1, ABCC9, CYP4F22, VEGFA, ZBTB35, TRPM3, AMER2, MYH6, PLEC, TAB3, MAD2L2, MRPS27, DNAH8, BCORL1, CDK5RAP2, ABRAXAS1, FLNC, POMT2, MKNK1, SPIRE1, CCDC175, AKAP11, HOXA7, TNFSF12, ANO7, MYH15, SPESP1, CCDC148, ADGRA3, DCAF8L1, VLDLR, FHL2, INPP4A, PPIE, ZNF518B, BDKRB1, EMSY, FBXL7, PRSS55, ZFAND2A, ZFPM1, HHEX, BBS12, AVL9, RPA4, GSDME, SHC3, ASXL3, UIMC1, KRT84, GATA4, PRRT4, IWS1, KRT10, NRIP1, OR2G6, PEX11A, FREM1, ACP4, SPATA31D3, LASP1NB, USH2A, PCDHA9, MKI67, FCRL5, IGFN1, NET1, IL36G, RNF187, ALK, CCDC177, CHD6, TPRN, KRTAP10-9, POLE, FBXL6, C8B, HYDIN, SYT17, ARC, PRRC2C, TRIO, TCEAL7, OR1L6, DCDC1, TBC1D2B, GRIA4, BICD1, ZFHX4, SIX4, CILP, RNF215, ANKRD60, REXO1, TIMM29, ZNF839, MOCS1, ST7L, TFE3, SHROOM3, TMEM127, GSPT1, MNT, KIAA1671, CPSF1, DNAH12, TNIK, EXPH5, CSNK2A3, NBPF8, KRT32, MAPKAPK3, GRAMD1A, PRKD1, ZFHX3, AHNAK2, MUC2, MGME1, SCRT1, ROS1, ATP10D, MRPL10, ZBTB7A, CYP2D6, AGTPBP1, LUZP1, MN1, HCN1, MYOF, SLC1A3, CHD5, GPR27, IQCN, IVL, ADAMTS9, OR6B3, MAN2B1, KLF16, DNAH5, CMA1, KIF3B, MAK, ONECUT2, KMT2D, OBSL1, NKX3-1, PRKCD, FCGR3B, ARFGEF3, SPMAP2L, MMP11, ASCC2, TRAPPC3L, OR2G3, RHD, PHF21B, SLC2A9, LAMA5, ABCA2, SBK1, KY, PRSS23, TBX2, OSBP, FLG2, ELMO2, ZNF436, CHRNA9, TBCCD1, MXRA5, PRR32, CHRNA3, SLC16A7, ZBTB21, CLEC18A, WIPF1, CDV3, APLP2, BPNT1, DHRS12, DPF1, NTF4, TRIL, TCF24, TRRAP, ZNF775, PTEN, PAGE1, SLC7A6OS, NOL4, OR4M2, IQSEC2, HKDC1, DDX3X, STON2, CTAGE15, GINM1, PCDH15, SIRT1, ZNF469, AQP7, FLG, CDHR2, ROBO3, PSMB10, EPHA1, EIF2AK3, ARID1A, DLG1, MRAP2, AVIL, C2CD4A, CHPF, SARM1, IER5L, USP6, WFDC3, TMEM200B, AMER1, PHOX2B, ODC1, ERICH6, CTNNB1, NES, WNK1, PCNX3, AGAP9, PRAMEF1, USP16, TMC6, EPRS1, BCL11B, SLC29A3, DZANK1, PLCL1, ADRB1, RNF19B, PURB, PDXDC1, CACNG8, FHAD1, ADGRL2, ARHGEF37, APOBEC1, OR1L1, HOXB4, KRTAP5-10, GJD3, PIGG, MAP2K2, TRPM6, RTTN, LHFPL2, EPHB2, CNOT4, PKD1L3, DMD, ZC3H7B, ESR1, H2AC17, CSRNP3, B3GNT8, TMEM106C, NAGLU, SNTB1, NOM1, CYP2D7, ZNF77, TBC1D12, C22orf23, KCNG2, MYOM2, GPR137, GBP7, TRAF3, SOX18, CYP17A1, ENAM, ARHGEF10, KMT2A, MUC6, LRPPRC, MYCN, COL5A2, MANEAL, ARHGEF35, HINFP, MEF2A, EXD2, TEK, TMEM225, MRPL12, ATP13A5, XKR4, DGKQ, STRC, KCNC3, LZTR1, ZBTB18, DOCK2, MTMR9, BTG4, TBR1, PDZD7, SYNE1, OR2L8, TRIM52, ZNRF2, SLC25A19, COQ4, MSRA, DTWD1, DENND11, VGLL4, KIAA0319L, FLT1, RGP1, AR, MAGI2, H2BC3, DIAPH1, TRIM9, GPR183, SRBD1, CSMD3, OR2B2, GPRIN2, PTPRS, FZD8, OR11G2, BRCA1, TMTC4, TMEM65, VEGFB, CFAP43, CHCHD10, RTP5, SPATA31A1, MNX1, ESPN, SMIM29, TAS2R31, SECISBP2, NUDT18, ZC3H3, HDGFL2, IFFO2, RSPO3, MPHOSPH9, FOXA2, TMEM215, KLHL10, TUT7, RCOR1, ITPRID1, TEKT3, RECQL4, MAMDC2, FRS3, SYNE2, ERCC4, SMPD1, FASLG, UHMK1, HTRA4, DENND3, USP17L2, HK2, FGF14, AFAP1, TIPE2, TAF4, EDN1, GDNF, MEGF9, PMS2, PLIN3, PSMD2, HCN2, TKT, PIK3R6, MRTFA, NPR3, FBXO15, CBL, FUT5, DRICH1
